Gene lists read by software from the paper's tables and supplementary files (Rummagene). Names were converted to human gene symbols, whatever the organism studied; row order is not kept.

Genes (19): CDKN1C, GRB10, IGF2, IGF2BP1, IGF2BP2, IGF2BP3, IGF2R, IGFBP1, IGFBP2, IGFBP3, IGFBP4, IGFBP5, IGFBP6, IGFBP7, KCNQ1, MEST, PEG10, PLAG1, PLAGL1
Column: 13148_2025_Article_1867.nxml-Table_3-Gene

Paper: PMC12042466
